Gene lists read by software from the paper's tables and supplementary files (Rummagene). Names were converted to human gene symbols, whatever the organism studied; row order is not kept.

Genes (11): VSIR, IDO1, ADORA2A, PDCD1LG2, CD274, CTLA4, LAG3, HAVCR2, CCR2, IL10, CSF1R
Column: v1.xml-Table_2-Unnamed_0

Paper: PMC11347188
